Gene lists read by software from the paper's tables and supplementary files (Rummagene). Names were converted to human gene symbols, whatever the organism studied; row order is not kept.

Genes (5): ALOX5, CHUK, LRRK2, GAPDH, PIK3CG
Column: v1.xml-Table_1-Gene

Genes (757): NR1H4, AKR1C4, BMP2, TACR1, NUAK1, AKR1A1, PPARG, CASP3, NDUFS6, RELA, FLT3, FCAR, SHH, CA7, PIM3, TGFBR1, LTA4H, MCL1, CCR1, LNPEP, GABRA5, NOS1, PTGDR2, WAS, STK39, GSTO1, NDUFS2, HSD17B14, FLT1, CALCRL, MMP3, HDAC3, PRMT1, FKBP1A, CA5A, PLG, DNMT3A, HSD17B2, CCNA1, TRPV1, CD38, CYP1A1, AOC3, GC, SLC16A3, HRH4, NOS3, S1PR3, AKR1C1, TRPC6, QDPR, TAS2R31, CYP2C19, MT-ND2, P2RX7, ADORA2B, SYK, NEK2, TREM1, HNF4A, CXCL12, NDUFA11, XDH, EGFR, CYP17A1, PIK3CG, EPHX1, IKBKB, DGAT1, PGGT1B, TSPO, NDUFS4, NDUFB7, PDE4C, ABCG2, OPRK1, GRM5, APP, AGTR1, ESR1, DDR1, STAT3, MAOA, CTSB, IGFBP3, EDNRB, BAZ2B, BRPF1, MMP10, PLAU, ADORA3, MAPK8, CLPP, CHRM1, KDM4E, NDUFS1, CTSD, CCKBR, HSD17B1, HCAR2, ESRRA, CA3, CSNK2A1, ELANE, PTGFR, AMPD1, FPR1, KDM4C, JUN, ESRRG, CREB1, MYG1, NDUFB1, PPIA, NDUFA5, CCNC, DRD2, ROCK1, ABCB1, FNTB, MMP1, BCL2A1, HIPK4, KCNA7, ARG1, ADH5, NR0B2, PDE2A, BCL2, ALOX12, GRK7, KIT, KCNN2, OPRM1, BMPR1A, HCRTR1, ICAM1, POLR1A, MALT1, NAE1, GABRA1, NDUFAF4, TRPC3, TNF, ESRRB, PIK3CD, ST3GAL3, FGFR1, CTSA, DPP4, MTNR1A, RORA, ATP4B, CASP8, CMA1, PRKCQ, FUT4, ODC1, PPP5C, DDX6, LRRK2, PTGER3, NDUFA10, CCND3, MMP12, PARP2, NPY5R, HCK, CFB, DAPK1, CSF1R, PTPN11, PPP2CA, DRD4, ALPI, PSMB8, PRKCA, ECE1, CXCR2, NDUFAF1, PTPN6, ADRA2A, MAPT, SLC1A3, IMPA1, KCNN4, CDK5R1, NDUFA7, SHBG, PTGES, KCNA3, DYRK1A, LIMK1, PRKAB1, GSK3B, NDUFS3, CYP51A1, MB, AHR, ELAVL1, AKR1B1, P4HB, AMY1B, ITGA4, ADORA2A, CHRM2, NTRK3, SENP7, DUSP3, APH1A, HUNK, FBP1, ATP2A1, CFTR, HSF1, F2, DRD5, FUT7, MAP3K12, HDAC1, GABRA2, PDE4A, ADRB2, CA4, CYP11B2, CHRM4, PLCG2, PTPRS, KCNA5, NCSTN, TNKS2, CDC25A, ERAP1, MAST1, CISD1, CCNB1, APEX1, HTR2A, ADRA2B, NPR3, APH1B, PKN1, THRB, ALPL, PTGIR, CDK9, BRD4, DHODH, ACVRL1, LIPE, RORC, NOTUM, KCNK3, PLA2G2A, FUCA1, HTR2C, FYN, NDUFB5, MMP9, CAMK2A, LGALS7B, MDM2, CSNK2B, HIF1A, CA2, CPA1, SRD5A1, INSR, KCNJ3, LTB4R, HSP90AB1, JAK2, NDUFV3, IDO1, ERN1, F2RL1, HDAC2, CNR2, MT-ND3, KCNN1, GPR35, PREP, MAPK11, CFD, PDE4B, CDC7, P2RX3, TRPM8, PDGFRB, IKBKG, CCNB2, GYS1, DRD3, GLRA1, CYP1B1, CDK2, CCKAR, CLK4, AKR1C3, BMP4, TBXAS1, CHRM5, PRKCG, CCR4, YES1, NDUFB4, C5AR1, PCK1, FAP, SULT2A1, MAOB, NFKBIA, CREBBP, TLR4, PGR, KIF11, SERPINE1, PRKCE, SCN9A, ALB, MAPK9, NDUFS5, NDUFB10, TAAR5, ADAMTS5, ANXA5, KCNA6, PDE7A, PTPN1, RPS6KA2, ADK, NOX4, SNCA, IMPDH1, LTK, SLC6A2, NDUFB3, CCNB3, CCNA2, ADRA1B, PDE10A, NDUFA13, NQO1, RTN4R, CHRNA7, MAPK14, AXL, MMP2, ENPP1, VCP, DYRK1B, SLC6A4, PTGS1, SENP6, KCNJ5, ACHE, PTK2B, RARB, KDM1A, MAP3K8, MET, IL2, TERT, TNFRSF1A, FOS, DAO, NUDT1, PDE8B, PLA2G5, ADRA1D, CYP19A1, LIMK2, ITGB7, FAAH, EGLN1, IGF1R, CDK1, ADRB1, BLK, CRHR1, SRC, PDGFRA, BDKRB1, MAP3K15, NDUFB8, FES, MMP16, BRD3, KCNA4, TYK2, STK38, CSNK2A2, PLA2G7, CASP6, OXSR1, PDE9A, ANG, BRD2, ERBB4, JAK3, RXRA, SIRT2, NFKB1, MAP4K4, HDAC6, ICAM2, THRA, ERBB2, F3, SELE, PTGER4, ROCK2, SORD, HCRTR2, SIGMAR1, XPO1, PTP4A3, ALDH5A1, GCK, NOD1, DHFR, TYMS, MAPK10, WNT3A, GLO1, CLK1, CBS, GPR139, KCNH2, NDUFV2, PARP1, PHKG2, KCNA1, CDK4, STAT1, ITGAL, MYLK, PTGS2, GSTA1, CA1, MT-ND4L, KCNMA1, VEGFA, PNP, CA6, PSEN2, PIK3R1, HSP90AA1, GRM2, LDHA, PIM2, PNMT, NDUFA1, NDUFA8, NDUFA12, MMP14, PRKCB, TRAPPC3, NFE2L2, MPO, NDUFAF3, GSTM1, ADRA1A, CA14, AMY1C, PSEN1, CYP3A4, CYP11B1, AMPD3, EDNRA, GSK3A, BMP1, AMY1A, CTSL, NDUFS8, CASP7, GSTP1, CSNK1D, TMIGD3, PGF, TNK2, CASR, PDE5A, ATR, POLB, GABRB3, AKR1B10, MAP2K6, NDUFA6, CA9, CDC25B, IRAK4, ACE2, RPS6KA5, GABRG2, NDUFC2, EP300, TRPA1, FDFT1, AURKA, SMO, TAAR1, FER, ST6GAL1, TOP1, PTGER1, CTSV, NDUFB2, DRD1, MYOC, CLK3, CES1, NOS2, MTOR, BACE2, MPG, CDK8, PTGDR, CCNE2, PLA2G1B, AVPR2, AKT1, PTK2, ACE, MAP3K13, SQLE, SLC6A3, EPHB4, NR1H2, MT-ND6, STS, CYP2C9, CASP1, ACVR1B, PKM, DPP7, NDUFAB1, ATM, LCK, TKT, IMPDH2, KDR, KCNA2, DNMT1, APOA2, EPHX2, HTR3A, KCND3, PRKCD, CHEK1, RPS6KA3, MAPK1, NTRK1, PFKFB3, GRIN2B, FRK, CCNE1, CNR1, AMPD2, CA13, BLVRB, LOXL2, PDPK1, CALM1, MT-ND5, PIN1, HPGDS, GSR, NDUFB6, SNRK, COXFA4L2, NAMPT, PDE4D, F10, PRMT3, NQO2, NDUFA9, ADAM17, NDUFB9, ESR2, BMP7, BCHE, HTR1B, CDK6, TEK, YWHAG, PRKCZ, CYP2C8, MKNK2, AR, GZMB, RIPK2, ALK, GRK6, SIRT3, TLR9, MAPKAPK2, DNM1, COXFA4, HTR6, ADCY1, IDH1, NDUFS7, TUBB1, CXCR3, PI4KB, PGD, ADRA2C, ANPEP, ABAT, PIK3CA, PLK1, NDUFB11, ATP1A1, GRIN1, KLK7, HSPA8, PIK3C2B, CAMK2B, RBP4, OPRD1, PRKDC, TTR, CTSK, MT-ND4, CA12, TTL, ADRB3, ITGB2, ALOX15, CDK5, CXCR1, TGM2, FLT4, CCR9, NLRP3, FASN, TNKS, HSD11B1, NR3C1, PLA2G10, RET, MMEL1, PIM1, PRKCH, PPARA, DYRK2, TGFBR2, PRKAA2, NEK6, HSD17B11, NR1I2, HTR2B, PSENEN, NMUR2, CHUK, PGK1, MMP8, ADORA1, NDUFC1, MTNR1B, CAMK4, GABRA3, HMOX1, JAK1, KAT2B, UTS2R, CDK3, CCND2, KLK2, ALDH2, EBP, PYGL, HSD17B3, SEC14L2, ABCC1, PRCP, MMP13, PIK3C3, LYN, NR3C2, CTSS, MT-ND1, HTR1A, OXTR, NAAA, PFKFB4, CYP1A2, TYR, NDUFAF2, SLC9A1, MAP2K3, GFER, QPCT, GLRA2, STK17B, ALOX5, TOP2A, ITGB1, HRH3, CCND1, PRP4K, MCHR1, CSNK1G1, KLK1, DSTYK, KCNJ6, FFAR1, GUSB, ELAVL3, F12, CILK1, NOD2, DAPK3, ABL1, CAMK1, FOLH1, SLC5A2, AURKB, HSPA1A, GRM1, CES2, PDE3A, BACE1, VCAM1, CA5B, HMGCR, FGR, MAP2K1, RPS6KB1, MME, SLC22A12, LGALS7, BCL2L1, AKR1C2, WEE1, MIF, CBR1, NTRK2, PDE3B, NDUFA2, METAP2, CHRM3, ATP4A, MTAP, RNASEH1, PIK3CB, UBE2N, SBK1, TBXA2R, NDUFV1, F2R, PTK6, PTGER2, DUT, NDUFA3, FNTA
Column: 12906_2026_5522_MOESM5_ESM.xlsx-Table_S2-Table_S2_Active_ingredients_related_targets

Genes (60): APH1B, PIK3C2B, BCL2A1, PFKFB3, LRRK2, FGR, BLK, MALT1, QPCT, ALPL, APP, PLCG2, PGD, NDUFB3, VEGFA, LYN, PIK3CG, PDE7A, MMP9, CAMK4, MAPK1, CDK5R1, IGFBP3, CHUK, NOD2, PYGL, MME, IMPDH1, C5AR1, ADAMTS5, TREM1, FPR1, ALOX5, NAMPT, CBS, CA4, LTK, PRKCZ, F2RL1, NR3C2, FES, TLR4, CYP1B1, CXCR2, F12, NQO2, PIM3, ABAT, HSPA1A, MKNK2, MAPK14, SORD, DDR1, FBP1, EGLN1, LIMK2, SLC16A3, KCNA5, CDC25B, HMGCR
Column: 12906_2026_5522_MOESM5_ESM.xlsx-Table_S5-Table_S5_Predicted_therapeutic_targets

Genes (20): ALOX5, CHUK, PIK3CG, PFKFB3, C5AR1, CXCR2, LYN, PLCG2, FPR1, MAPK14, FGR, MALT1, MAPK1, PRKCZ, LRRK2, TLR4, HSPA1A, MME, TREM1, NOD2
Column: 12906_2026_5522_MOESM5_ESM.xlsx-Table_S8-Table_S8_Hub_target_genes_from_different_algorithms_of_the_CytoHubba_plug-in

Paper: PMC13760988
